Source: Rummagene, which extracts columns of genes from supplementary tables. Genes are given as human symbols even where the study used another organism, and not in the table's order.

Genes (53): BCL2, BCL2L1, BIRC3, CCL11, CCL19, CCL2, CCL3, CCL5, CD69, CSF2, CX3CL1, CXCL1, CXCL10, CXCL2, CXCL5, CXCL8, CXCL9, F3, FAS, FN1, GBP1, HLA-DMB, ICAM1, IL10, IL15, IL15RA, IL1B, IL23A, IL2RA, IL6, IRF1, IRF7, JUNB, LTB, MMP9, MYC, NFKB1, NFKBIA, PTK2, PTPN13, RELA, RELB, SELP, SLC11A2, SMAD7, SOCS3, STAT4, TAP1, TGFB1, TIMP1, TNF, VCAM1, YY1
Column: 1471-2105-11-308-S1.XLS-strength-Unnamed_0
Caption: LPS stimuli, we merged the three gene expression matrices with the LPS doses of 0.0**1**  Additional file 1Activity and strength matrices. This file contains the activity matrices and strength matrices determined by NCA  Click here for file

Paper: PMC2889938
